Paper: PMC7772780
Gene lists read by software from the paper's tables and supplementary files (Rummagene). Names were converted to human gene symbols, whatever the organism studied; row order is not kept.

Column: LSA-2020-00897_TableS1.xlsx-Sup_tab_1-Gene
Genes (20): NLRP12 NLRP3 MEFV NLRP4 NLRP9 NLRP6 PYCARD NLRP1 NLRP2 NLRP10 NLRP13 MNDA NLRP7 IFI16 PYDC1 NLRP11 NLRP14 AIM2 NLRP8 NLRP5
